Paper: PMC6123723 (part 3 of 4)
Gene lists read by software from the paper's tables and supplementary files (Rummagene). Names were converted to human gene symbols, whatever the organism studied; row order is not kept.

Column: 42003_2018_37_MOESM3_ESM.xls-Sheet1-Unnamed_104
Caption: of mitochondrial-regulating gene signatures from 58 pre-defined gene sets containing mitochondrial-associated genes (Supplementary Data **1**)  Supplementary Data 1
Genes (14): ATP5MC2, COX4I1, COX6A1, H4C8, IPPK, MLYCD, MRPS14, NDUFA1, NDUFB4, PHB1, PRKD2, SLC25A21, TOMM40, TTC19

Column: 42003_2018_37_MOESM3_ESM.xls-Sheet1-Unnamed_105
Caption: of mitochondrial-regulating gene signatures from 58 pre-defined gene sets containing mitochondrial-associated genes (Supplementary Data **1**)  Supplementary Data 1
Genes (14): CA7, COX17, COX8A, CYB5B, FUNDC1, H4C2, HIBCH, QRSL1, SNCA, SQSTM1, TOMM20, TOMM22, UQCC2, UQCRB

Column: 42003_2018_37_MOESM3_ESM.xls-Sheet1-Unnamed_106
Caption: of mitochondrial-regulating gene signatures from 58 pre-defined gene sets containing mitochondrial-associated genes (Supplementary Data **1**)  Supplementary Data 1
Genes (14): ACSM4, CHCHD3, COX6A1, H4C5, IMMP2L, MICU2, MIEF2, MRPL4, MRPS2, MYO19, PAM16, PI4K2A, PPY, SLC25A17

Column: 42003_2018_37_MOESM3_ESM.xls-Sheet1-Unnamed_107
Caption: of mitochondrial-regulating gene signatures from 58 pre-defined gene sets containing mitochondrial-associated genes (Supplementary Data **1**)  Supplementary Data 1
Genes (14): BCKDK, BDH1, BNIP3, CA7, H4C13, HSPA9, IPPK, LONP1, MRPL11, MTHFD1, NDUFB11, NDUFS5, PMPCB, SLC1A3

Column: 42003_2018_37_MOESM3_ESM.xls-Sheet1-Unnamed_108
Caption: of mitochondrial-regulating gene signatures from 58 pre-defined gene sets containing mitochondrial-associated genes (Supplementary Data **1**)  Supplementary Data 1
Genes (13): AGXT2, CAMK2A, COX17, H4C14, HIBADH, MRPS7, NDUFC2, NDUFS2, PPIF, PPY, SURF1, UQCRC2, YIPF1

Column: 42003_2018_37_MOESM3_ESM.xls-Sheet1-Unnamed_109
Caption: of mitochondrial-regulating gene signatures from 58 pre-defined gene sets containing mitochondrial-associated genes (Supplementary Data **1**)  Supplementary Data 1
Genes (12): ATP5PO, COQ7, IMMP2L, KARS1, KIAA1549L, MTHFS, NDUFAB1, PAM16, POLR1B, PRDX3, PRKD2, SLC25A11

Column: 42003_2018_37_MOESM3_ESM.xls-Sheet1-Unnamed_110
Caption: of mitochondrial-regulating gene signatures from 58 pre-defined gene sets containing mitochondrial-associated genes (Supplementary Data **1**)  Supplementary Data 1
Genes (12): ATP5MC1, COA1, FCGR3B, GHITM, MFN2, MRPL16, MTFP1, NDUFV1, NT5M, POLR3GL, TOMM22, TXLNA

Column: 42003_2018_37_MOESM3_ESM.xls-Sheet1-Unnamed_111
Caption: of mitochondrial-regulating gene signatures from 58 pre-defined gene sets containing mitochondrial-associated genes (Supplementary Data **1**)  Supplementary Data 1
Genes (11): BCKDHB, GUF1, H2BC12, IMMT, MTG1, SARDH, SEC61G, SLC6A1, TOMM20, TOMM20L, TST

Column: 42003_2018_37_MOESM3_ESM.xls-Sheet1-Unnamed_112
Caption: of mitochondrial-regulating gene signatures from 58 pre-defined gene sets containing mitochondrial-associated genes (Supplementary Data **1**)  Supplementary Data 1
Genes (12): CPT1A, FCGR3B, HYKK, IMMP1L, KAT2B, MICOS13, MRPL41, NDUFA12, NDUFS8, TIMM13, TXLNA, UCP2

Column: 42003_2018_37_MOESM3_ESM.xls-Sheet1-Unnamed_113
Caption: of mitochondrial-regulating gene signatures from 58 pre-defined gene sets containing mitochondrial-associated genes (Supplementary Data **1**)  Supplementary Data 1
Genes (12): ACOT9, CARD19, CHCHD4, LYRM4, MBD2, MPV17L, NEFM, OPA1, RPAIN, SLC35B3, TOMM7, VDAC3

Column: 42003_2018_37_MOESM3_ESM.xls-Sheet1-Unnamed_114
Caption: of mitochondrial-regulating gene signatures from 58 pre-defined gene sets containing mitochondrial-associated genes (Supplementary Data **1**)  Supplementary Data 1
Genes (11): ALPK1, APOOL, BCL2L13, H3C7, LMCD1, MRPL16, MTERF4, MTOR, SCP2, SUPV3L1, VDAC1

Column: 42003_2018_37_MOESM3_ESM.xls-Sheet1-Unnamed_115
Caption: of mitochondrial-regulating gene signatures from 58 pre-defined gene sets containing mitochondrial-associated genes (Supplementary Data **1**)  Supplementary Data 1
Genes (12): ABCB10, AKR1E2, CFAP410, DHFR2, GRPEL2, H2BC11, MRPL40, NDUFAB1, SDHC, SLC16A5, STK32A, TIMM8B

Column: 42003_2018_37_MOESM3_ESM.xls-Sheet1-Unnamed_116
Caption: of mitochondrial-regulating gene signatures from 58 pre-defined gene sets containing mitochondrial-associated genes (Supplementary Data **1**)  Supplementary Data 1
Genes (12): AK4, ANXA5, ATP5PF, CHAF1B, DUSP21, IDH3G, PSEN1, TAF1C, TIMM10B, TIMM17A, TIMM17B, UQCRFS1

Column: 42003_2018_37_MOESM3_ESM.xls-Sheet1-Unnamed_117
Caption: of mitochondrial-regulating gene signatures from 58 pre-defined gene sets containing mitochondrial-associated genes (Supplementary Data **1**)  Supplementary Data 1
Genes (12): ATP5F1C, COX7B, ETFB, FGFBP1, MRPS28, OTC, SAMM50, SDHC, SNRPD1, TAF1B, TIMM17A, TIMM50

Column: 42003_2018_37_MOESM3_ESM.xls-Sheet1-Unnamed_118
Caption: of mitochondrial-regulating gene signatures from 58 pre-defined gene sets containing mitochondrial-associated genes (Supplementary Data **1**)  Supplementary Data 1
Genes (10): C1QBP, COX5A, FABP1, GSTZ1, NDUFB5, OPA1, POLG, SAMM50, SLC25A6, TAF1A

Column: 42003_2018_37_MOESM3_ESM.xls-Sheet1-Unnamed_119
Caption: of mitochondrial-regulating gene signatures from 58 pre-defined gene sets containing mitochondrial-associated genes (Supplementary Data **1**)  Supplementary Data 1
Genes (12): ALDH6A1, ATP5MGL, CCNH, FDX1, HDAC6, LETMD1, MCL1, NDUFA9, NMT1, SDHAF2, STK32A, TIMM8B

Column: 42003_2018_37_MOESM3_ESM.xls-Sheet1-Unnamed_120
Caption: of mitochondrial-regulating gene signatures from 58 pre-defined gene sets containing mitochondrial-associated genes (Supplementary Data **1**)  Supplementary Data 1
Genes (12): ATP5MF, CBR4, CHAF1B, COQ10A, FECH, GTF3C5, KRT73, LYN, MRPL12, NDUFA5, SLC25A12, YWHAQ

Column: 42003_2018_37_MOESM3_ESM.xls-Sheet1-Unnamed_121
Caption: of mitochondrial-regulating gene signatures from 58 pre-defined gene sets containing mitochondrial-associated genes (Supplementary Data **1**)  Supplementary Data 1
Genes (12): AADAT, BLOC1S2, DUT, GATD3, GTF3C4, MRPL38, MRPS33, MTCH1, SNRPD1, SOX10, TBC1D5, TIMM23

Column: 42003_2018_37_MOESM3_ESM.xls-Sheet1-Unnamed_122
Caption: of mitochondrial-regulating gene signatures from 58 pre-defined gene sets containing mitochondrial-associated genes (Supplementary Data **1**)  Supplementary Data 1
Genes (12): ACAA1, ATP8A1, GTF3C3, HADHB, HDAC6, LENG9, MGARP, MRPL36, NDUFAF1, NLN, RHOT1, TXN2

Column: 42003_2018_37_MOESM3_ESM.xls-Sheet1-Unnamed_123
Caption: of mitochondrial-regulating gene signatures from 58 pre-defined gene sets containing mitochondrial-associated genes (Supplementary Data **1**)  Supplementary Data 1
Genes (12): ADAMTS7, ATP13A3, ATP5PB, BCAT2, MRPS18A, NUBPL, PGR, POLR1C, SLC27A1, SLC35B3, TIMM10B, UQCRB

Column: 42003_2018_37_MOESM3_ESM.xls-Sheet1-Unnamed_124
Caption: of mitochondrial-regulating gene signatures from 58 pre-defined gene sets containing mitochondrial-associated genes (Supplementary Data **1**)  Supplementary Data 1
Genes (11): BCS1L, BHLHA15, COX6C, HIGD1A, LMCD1, MRPL33, NDUFB2, NDUFV2, NEFM, NQO1, SDHA

Column: 42003_2018_37_MOESM3_ESM.xls-Sheet1-Unnamed_125
Caption: of mitochondrial-regulating gene signatures from 58 pre-defined gene sets containing mitochondrial-associated genes (Supplementary Data **1**)  Supplementary Data 1
Genes (11): ADAMTS7, FGFBP1, GATD3, HTRA2, MRPL10, MRPL11, NDUFA13, NDUFB7, NDUFB9, PLA2G4A, TOMM7

Column: 42003_2018_37_MOESM3_ESM.xls-Sheet1-Unnamed_126
Caption: of mitochondrial-regulating gene signatures from 58 pre-defined gene sets containing mitochondrial-associated genes (Supplementary Data **1**)  Supplementary Data 1
Genes (11): ANXA5, ATP5MK, BCKDHB, CPT1A, IDH2, MRPL39, MRPL4, MTCH2, SLC25A28, TBC1D5, TOMM20L

Column: 42003_2018_37_MOESM3_ESM.xls-Sheet1-Unnamed_127
Caption: of mitochondrial-regulating gene signatures from 58 pre-defined gene sets containing mitochondrial-associated genes (Supplementary Data **1**)  Supplementary Data 1
Genes (10): AKR1E2, CHCHD1, COX18, LENG9, MRPL27, NDUFA6, PMPCB, PPP3R1, PRELID2, WARS2

Column: 42003_2018_37_MOESM3_ESM.xls-Sheet1-Unnamed_128
Caption: of mitochondrial-regulating gene signatures from 58 pre-defined gene sets containing mitochondrial-associated genes (Supplementary Data **1**)  Supplementary Data 1
Genes (11): ALPK1, ATP5MG, CKMT1B, KRT73, MRPL42, NDUFS8, SDHB, SLC25A20, TFB2M, TIMM17B, UCP3

Column: 42003_2018_37_MOESM3_ESM.xls-Sheet1-Unnamed_129
Caption: of mitochondrial-regulating gene signatures from 58 pre-defined gene sets containing mitochondrial-associated genes (Supplementary Data **1**)  Supplementary Data 1
Genes (11): COX15, CYP7A1, IST1, MEX3C, MRPL1, MRPL28, MRPL47, SDHB, SLC25A24, SLC40A1, UQCR10

Column: 42003_2018_37_MOESM3_ESM.xls-Sheet1-Unnamed_130
Caption: of mitochondrial-regulating gene signatures from 58 pre-defined gene sets containing mitochondrial-associated genes (Supplementary Data **1**)  Supplementary Data 1
Genes (11): ACACB, ATP5MC2, HK2, MRPL58, NDUFB5, NDUFB8, NME2, NME4, OGDH, POR, TIMM44

Column: 42003_2018_37_MOESM3_ESM.xls-Sheet1-Unnamed_131
Caption: of mitochondrial-regulating gene signatures from 58 pre-defined gene sets containing mitochondrial-associated genes (Supplementary Data **1**)  Supplementary Data 1
Genes (11): COX17, COX19, FASTKD2, HK2, KGD4, NDUFA7, NDUFC2-KCTD14, NME2, PDHA1, SLC8B1, SUCLG1

Column: 42003_2018_37_MOESM3_ESM.xls-Sheet1-Unnamed_132
Caption: of mitochondrial-regulating gene signatures from 58 pre-defined gene sets containing mitochondrial-associated genes (Supplementary Data **1**)  Supplementary Data 1
Genes (10): ATXN3, COX6B1, IST1, MEX3C, MICOS10, MICU1, NDUFB4, PARK7, SLC25A2, VAV1

Column: 42003_2018_37_MOESM3_ESM.xls-Sheet1-Unnamed_133
Caption: of mitochondrial-regulating gene signatures from 58 pre-defined gene sets containing mitochondrial-associated genes (Supplementary Data **1**)  Supplementary Data 1
Genes (11): ADCK2, ATP1B3, ATP5PF, BAK1, DNAAF2, LSM4, MRPS12, NDUFA8, POLRMT, ROMO1, SOD2

Column: 42003_2018_37_MOESM3_ESM.xls-Sheet1-Unnamed_134
Caption: of mitochondrial-regulating gene signatures from 58 pre-defined gene sets containing mitochondrial-associated genes (Supplementary Data **1**)  Supplementary Data 1
Genes (10): ACADVL, APOO, ATP5F1A, COX17, COX6B1, FUNDC2, MCUB, MRPL40, PGK2, SFXN1

Column: 42003_2018_37_MOESM3_ESM.xls-Sheet1-Unnamed_135
Caption: of mitochondrial-regulating gene signatures from 58 pre-defined gene sets containing mitochondrial-associated genes (Supplementary Data **1**)  Supplementary Data 1
Genes (11): DNAAF2, ECI1, ETFDH, GPAM, LSM4, MRPL12, MRPL18, NDUFA5, PPP2R2B, SARM1, VDAC1

Column: 42003_2018_37_MOESM3_ESM.xls-Sheet1-Unnamed_136
Caption: of mitochondrial-regulating gene signatures from 58 pre-defined gene sets containing mitochondrial-associated genes (Supplementary Data **1**)  Supplementary Data 1
Genes (9): ANKZF1, ATP5F1E, ATP5ME, CLPP, IMP3, MRPS24, NDUFAB1, NDUFV1, TIMM23

Column: 42003_2018_37_MOESM3_ESM.xls-Sheet1-Unnamed_137
Caption: of mitochondrial-regulating gene signatures from 58 pre-defined gene sets containing mitochondrial-associated genes (Supplementary Data **1**)  Supplementary Data 1
Genes (9): ATP5IF1, BLOC1S1, GNAS, HADH, MIPEP, MRPL36, MRS2, NDUFC1, YWHAG

Column: 42003_2018_37_MOESM3_ESM.xls-Sheet1-Unnamed_138
Caption: of mitochondrial-regulating gene signatures from 58 pre-defined gene sets containing mitochondrial-associated genes (Supplementary Data **1**)  Supplementary Data 1
Genes (8): ACADL, FIS1, MRPS18B, NDUFA11, NDUFAF1, NDUFB10, NDUFB4, PC

Column: 42003_2018_37_MOESM3_ESM.xls-Sheet1-Unnamed_139
Caption: of mitochondrial-regulating gene signatures from 58 pre-defined gene sets containing mitochondrial-associated genes (Supplementary Data **1**)  Supplementary Data 1
Genes (8): ACAT1, ATP5PF, DHRS2, ETFA, NSUN3, TIMM44, TOMM5, TOMM70

Column: 42003_2018_37_MOESM3_ESM.xls-Sheet1-Unnamed_140
Caption: of mitochondrial-regulating gene signatures from 58 pre-defined gene sets containing mitochondrial-associated genes (Supplementary Data **1**)  Supplementary Data 1
Genes (8): ATP5MC3, ECSIT, MALSU1, MRPL18, NDUFA3, NDUFB9, PDHA1, SPG7

Column: 42003_2018_37_MOESM3_ESM.xls-Sheet1-Unnamed_141
Caption: of mitochondrial-regulating gene signatures from 58 pre-defined gene sets containing mitochondrial-associated genes (Supplementary Data **1**)  Supplementary Data 1
Genes (8): CLPX, COX5A, COXFA4, CYCS, HSD17B10, IDH3G, PCK2, PPIF

Column: 42003_2018_37_MOESM3_ESM.xls-Sheet1-Unnamed_142
Caption: of mitochondrial-regulating gene signatures from 58 pre-defined gene sets containing mitochondrial-associated genes (Supplementary Data **1**)  Supplementary Data 1
Genes (8): AKAP1, DUSP21, MRPL1, MRPS7, MTX3, NDUFS4, SLC25A39, STARD13

Column: 42003_2018_37_MOESM3_ESM.xls-Sheet1-Unnamed_143
Caption: of mitochondrial-regulating gene signatures from 58 pre-defined gene sets containing mitochondrial-associated genes (Supplementary Data **1**)  Supplementary Data 1
Genes (8): COX8A, HIBCH, MRPL4, MRPS22, PDK3, SLC25A51, TFDP1, TMEM70

Column: 42003_2018_37_MOESM3_ESM.xls-Sheet1-Unnamed_144
Caption: of mitochondrial-regulating gene signatures from 58 pre-defined gene sets containing mitochondrial-associated genes (Supplementary Data **1**)  Supplementary Data 1
Genes (7): C1QBP, COX6A1, MRPL57, NDUFA3, TOMM40L, TP53, UQCR11

Column: 42003_2018_37_MOESM3_ESM.xls-Sheet1-Unnamed_145
Caption: of mitochondrial-regulating gene signatures from 58 pre-defined gene sets containing mitochondrial-associated genes (Supplementary Data **1**)  Supplementary Data 1
Genes (8): ATP5MC2, COQ9, FDXR, FUNDC1, GRPEL1, NFS1, PITRM1, YWHAB

Column: 42003_2018_37_MOESM3_ESM.xls-Sheet1-Unnamed_146
Caption: of mitochondrial-regulating gene signatures from 58 pre-defined gene sets containing mitochondrial-associated genes (Supplementary Data **1**)  Supplementary Data 1
Genes (7): ALDH6A1, ARL2, FOXRED1, SCO1, SLC25A34, STARD3, UQCC1

Column: 42003_2018_37_MOESM3_ESM.xls-Sheet1-Unnamed_147
Caption: of mitochondrial-regulating gene signatures from 58 pre-defined gene sets containing mitochondrial-associated genes (Supplementary Data **1**)  Supplementary Data 1
Genes (8): AK2, GLS2, MRPL55, NDUFA7, NDUFA9, SIRT5, SLC25A16, SLC8A3

Column: 42003_2018_37_MOESM3_ESM.xls-Sheet1-Unnamed_148
Caption: of mitochondrial-regulating gene signatures from 58 pre-defined gene sets containing mitochondrial-associated genes (Supplementary Data **1**)  Supplementary Data 1
Genes (8): ACOT2, ATP5PB, BDH1, BID, MRM1, MRPS35, TP53, TP63

Column: 42003_2018_37_MOESM3_ESM.xls-Sheet1-Unnamed_149
Caption: of mitochondrial-regulating gene signatures from 58 pre-defined gene sets containing mitochondrial-associated genes (Supplementary Data **1**)  Supplementary Data 1
Genes (8): ATF2, GLRX2, HMGCL, MECR, MRPL48, SDHD, SLC9A2, VAMP1

Column: 42003_2018_37_MOESM3_ESM.xls-Sheet1-Unnamed_150
Caption: of mitochondrial-regulating gene signatures from 58 pre-defined gene sets containing mitochondrial-associated genes (Supplementary Data **1**)  Supplementary Data 1
Genes (8): AK3, AKAP1, ANXA1, BCL2L1, MRPL44, MRPL49, MTHFD2, SHC1

Column: 42003_2018_37_MOESM3_ESM.xls-Sheet1-Unnamed_151
Caption: of mitochondrial-regulating gene signatures from 58 pre-defined gene sets containing mitochondrial-associated genes (Supplementary Data **1**)  Supplementary Data 1
Genes (8): GZMB, HSDL2, IVD, PDK3, SARDH, TIMM10B, TRAP1, UQCRH

Column: 42003_2018_37_MOESM3_ESM.xls-Sheet1-Unnamed_152
Caption: of mitochondrial-regulating gene signatures from 58 pre-defined gene sets containing mitochondrial-associated genes (Supplementary Data **1**)  Supplementary Data 1
Genes (8): ACAD8, COX7A1, E2F1, ELAC2, MGARP, MRPS14, NDUFA6, NME4

Column: 42003_2018_37_MOESM3_ESM.xls-Sheet1-Unnamed_153
Caption: of mitochondrial-regulating gene signatures from 58 pre-defined gene sets containing mitochondrial-associated genes (Supplementary Data **1**)  Supplementary Data 1
Genes (8): ABCB8, BAD, COX6B2, EYA2, GLS, HSPE1, NDUFA8, PMPCB

Column: 42003_2018_37_MOESM3_ESM.xls-Sheet1-Unnamed_154
Caption: of mitochondrial-regulating gene signatures from 58 pre-defined gene sets containing mitochondrial-associated genes (Supplementary Data **1**)  Supplementary Data 1
Genes (8): ABCB6, ABCB8, ATPAF2, CA5B, COQ10B, NDUFB8, TIMM10B, TOMM34

Column: 42003_2018_37_MOESM3_ESM.xls-Sheet1-Unnamed_155
Caption: of mitochondrial-regulating gene signatures from 58 pre-defined gene sets containing mitochondrial-associated genes (Supplementary Data **1**)  Supplementary Data 1
Genes (8): COX18, DIABLO, GADD45GIP1, GPX4, NDUFA6, NDUFA9, OXA1L, SLC25A32

Column: 42003_2018_37_MOESM3_ESM.xls-Sheet1-Unnamed_156
Caption: of mitochondrial-regulating gene signatures from 58 pre-defined gene sets containing mitochondrial-associated genes (Supplementary Data **1**)  Supplementary Data 1
Genes (8): COA6, CRAT, ETFDH, LIPT2, SLC25A31, SSBP1, THEM4, UQCRH

Column: 42003_2018_37_MOESM3_ESM.xls-Sheet1-Unnamed_157
Caption: of mitochondrial-regulating gene signatures from 58 pre-defined gene sets containing mitochondrial-associated genes (Supplementary Data **1**)  Supplementary Data 1
Genes (8): ATP5PD, CNOT7, FIBP, MRPL43, MRPS9, MSTO1, POLRMT, SLC25A5

Column: 42003_2018_37_MOESM3_ESM.xls-Sheet1-Unnamed_158
Caption: of mitochondrial-regulating gene signatures from 58 pre-defined gene sets containing mitochondrial-associated genes (Supplementary Data **1**)  Supplementary Data 1
Genes (8): BCL2, GCAT, HSPA1A, ISCU, MIGA1, MTHFD2, SOD2, TIMM21

Column: 42003_2018_37_MOESM3_ESM.xls-Sheet1-Unnamed_159
Caption: of mitochondrial-regulating gene signatures from 58 pre-defined gene sets containing mitochondrial-associated genes (Supplementary Data **1**)  Supplementary Data 1
Genes (8): AIFM1, ATP5MJ, BCAT2, CRYZL1, ETFA, MRPL42, RTN4IP1, YWHAZ

Column: 42003_2018_37_MOESM3_ESM.xls-Sheet1-Unnamed_160
Caption: of mitochondrial-regulating gene signatures from 58 pre-defined gene sets containing mitochondrial-associated genes (Supplementary Data **1**)  Supplementary Data 1
Genes (8): BMF, CHPF, COXFA4, MRPS24, NDUFA3, NDUFB6, OGDHL, RNASEL

Column: 42003_2018_37_MOESM3_ESM.xls-Sheet1-Unnamed_161
Caption: of mitochondrial-regulating gene signatures from 58 pre-defined gene sets containing mitochondrial-associated genes (Supplementary Data **1**)  Supplementary Data 1
Genes (8): ATP5F1C, BCL2, COX7A2, ETFDH, FDXR, MCUR1, PYCR2, TFAM

Column: 42003_2018_37_MOESM3_ESM.xls-Sheet1-Unnamed_162
Caption: of mitochondrial-regulating gene signatures from 58 pre-defined gene sets containing mitochondrial-associated genes (Supplementary Data **1**)  Supplementary Data 1
Genes (8): ACADVL, ATP5MC1, BCKDK, BID, DYNLL2, PDK2, SFXN5, SLC1A2

Column: 42003_2018_37_MOESM3_ESM.xls-Sheet1-Unnamed_163
Caption: of mitochondrial-regulating gene signatures from 58 pre-defined gene sets containing mitochondrial-associated genes (Supplementary Data **1**)  Supplementary Data 1
Genes (8): ATP5F1D, ATP5PD, COX4I1, COX7B2, GFM2, GLUD1, NDUFA7, UQCRC2

Column: 42003_2018_37_MOESM3_ESM.xls-Sheet1-Unnamed_164
Caption: of mitochondrial-regulating gene signatures from 58 pre-defined gene sets containing mitochondrial-associated genes (Supplementary Data **1**)  Supplementary Data 1
Genes (8): AGMAT, ATP5MG, MICOS10, MUL1, NDUFA2, NDUFAF4, PAM16, PCK2

Column: 42003_2018_37_MOESM3_ESM.xls-Sheet1-Unnamed_165
Caption: of mitochondrial-regulating gene signatures from 58 pre-defined gene sets containing mitochondrial-associated genes (Supplementary Data **1**)  Supplementary Data 1
Genes (8): ATP1B1, COXFA4, FLVCR1, MTCH2, NAGS, NDUFB5, SLC25A35, UQCRHL

Column: 42003_2018_37_MOESM3_ESM.xls-Sheet1-Unnamed_166
Caption: of mitochondrial-regulating gene signatures from 58 pre-defined gene sets containing mitochondrial-associated genes (Supplementary Data **1**)  Supplementary Data 1
Genes (8): ANKZF1, FARSA, HSCB, MRPS7, NDUFAF7, NDUFB3, PMPCA, SLC25A11

Column: 42003_2018_37_MOESM3_ESM.xls-Sheet1-Unnamed_167
Caption: of mitochondrial-regulating gene signatures from 58 pre-defined gene sets containing mitochondrial-associated genes (Supplementary Data **1**)  Supplementary Data 1
Genes (8): HSPA9, MAOA, MRPL36, SLC25A32, SMCP, STAR, TIMM8B, TMEM102

Column: 42003_2018_37_MOESM3_ESM.xls-Sheet1-Unnamed_168
Caption: of mitochondrial-regulating gene signatures from 58 pre-defined gene sets containing mitochondrial-associated genes (Supplementary Data **1**)  Supplementary Data 1
Genes (8): ATP5F1C, ATP5ME, BCO2, COX7B, MCAT, MRPL33, PDSS1, SLC25A14

Column: 42003_2018_37_MOESM3_ESM.xls-Sheet1-Unnamed_169
Caption: of mitochondrial-regulating gene signatures from 58 pre-defined gene sets containing mitochondrial-associated genes (Supplementary Data **1**)  Supplementary Data 1
Genes (8): ALDH1L2, ATP5PO, BTD, IBA57, NDUFA1, NDUFA3, SURF1, TIMM22

Column: 42003_2018_37_MOESM3_ESM.xls-Sheet1-Unnamed_170
Caption: of mitochondrial-regulating gene signatures from 58 pre-defined gene sets containing mitochondrial-associated genes (Supplementary Data **1**)  Supplementary Data 1
Genes (8): ACAD9, COX7A2L, DMAC2L, FUNDC2, MRPL39, MRPS31, PHB2, SDHB

Column: 42003_2018_37_MOESM3_ESM.xls-Sheet1-Unnamed_171
Caption: of mitochondrial-regulating gene signatures from 58 pre-defined gene sets containing mitochondrial-associated genes (Supplementary Data **1**)  Supplementary Data 1
Genes (8): BAX, CPS1, DAP3, GFM2, MCU, NDUFB9, SNPH, UQCRQ

Column: 42003_2018_37_MOESM3_ESM.xls-Sheet1-Unnamed_172
Caption: of mitochondrial-regulating gene signatures from 58 pre-defined gene sets containing mitochondrial-associated genes (Supplementary Data **1**)  Supplementary Data 1
Genes (8): ATP5ME, CMC2, DUSP21, GOT2, NOL3, PDK3, TOMM22, TOMM40

Column: 42003_2018_37_MOESM3_ESM.xls-Sheet1-Unnamed_173
Caption: of mitochondrial-regulating gene signatures from 58 pre-defined gene sets containing mitochondrial-associated genes (Supplementary Data **1**)  Supplementary Data 1
Genes (8): G6PD, MMAB, MTHFD2, NDUFB10, OMA1, SDHAF1, SLC25A27, TP53BP2

Column: 42003_2018_37_MOESM3_ESM.xls-Sheet1-Unnamed_174
Caption: of mitochondrial-regulating gene signatures from 58 pre-defined gene sets containing mitochondrial-associated genes (Supplementary Data **1**)  Supplementary Data 1
Genes (8): ATF2, CHCHD3, GFM1, MRPS17, MTRR, NFS1, OTC, TIMM10

Column: 42003_2018_37_MOESM3_ESM.xls-Sheet1-Unnamed_175
Caption: of mitochondrial-regulating gene signatures from 58 pre-defined gene sets containing mitochondrial-associated genes (Supplementary Data **1**)  Supplementary Data 1
Genes (7): ADHFE1, ATP5F1B, MRPL12, MTX2, POLDIP2, PRORP, TIMM9
